Paper: PMC12104340
Gene lists read by software from the paper's tables and supplementary files (Rummagene). Names were converted to human gene symbols, whatever the organism studied; row order is not kept.

Column: 41392_2025_2254_MOESM1_ESM.docx-1-Reagent_or_Resource
Genes (23): NCAM1 IL7R CD4 CEACAM8 CD68 CD14 PDPN CD19 PECAM1 FUT4 CD86 SDC1 SELL SLAMF6 CXCR5 CD8A CTLA4 CR2 PTPRC MRC1 IL3RA TNFRSF4 CD69
